Paper: PMC10939696
Source: Rummagene, which extracts columns of genes from supplementary tables. Genes are given as human symbols even where the study used another organism, and not in the table's order.

Column: medi-103-e37513.nxml-Table_1-Tumor-specific_mutation
Genes (6): ATM BRAF NF1 TAP1 TERT TP53
